Paper: PMC11079016
Source: Rummagene, which extracts columns of genes from supplementary tables. Genes are given as human symbols even where the study used another organism, and not in the table's order.

Column: 41467_2024_48200_MOESM4_ESM.xlsx-Fig_S6-Fig_S6b
Genes (266): PSMB7, MYO1B, IPO5, ANXA7, IMPDH2, PCDHGB5, XRCC5, VN1R5, RPL11, CIT, TCP1, RPL13A, PTGFRN, EIF3H, DLG5, RPL22, CD47, EHD1, STOM, RPL14, EFHD2, DARS1, NACA, PAK2, EIF3D, GNAI2, RPS7, COL3A1, ATP5MJ, ARF5, DNM2, MGAM, RPSA, EIF4A3, FRYL, SERPINA7, MCM6, TFG, NAA25, EIF6, H2BC12, ICAM1, RARS1, WDHD1, RPL24, C1S, RPLP2, SRSF2, RPS12, B2M, GSPT1, RPL13, YARS1, SLC16A1, DCD, RPL21, PCBP2, RPL35A, RPL17, RPS18, IFITM3, C1R, MET, EIF5A, MVP, PSMB4, AP1B1, SNX1, KIF11, PON1, RPS21, PSMD14, PSMC1, EEF1A1, H3-3B, ABCE1, NUCLEOLIN, ISG15, RPL23, RPL8, RPL7, RPL9, CAD, CDC42, FARSB, RPS14, HNRNPD, RPL5, EIF2S3, RPS8, TGM2, RUVBL2, LCP1, PSMD12, ANP32A, PROS1, MAGEA4, HSPA4, PNP, LAMP1, PFN2, RPS19, SMS, RPLP0, DSTN, PSMD13, PRDX1, RPL27, MSN, ITIH4, CAPRIN1, ALB, HLA-C, TSPAN4, PSMB2, RPL18A, RPL10A, BANF1, ACTN1, STIP1, CNP, HLA-B, WARS1, SNRPN, RPL36A, KRT18, MFAP4, ANXA11, IPO7, RPL4, ACP1, RPL27A, PTGES3, LAMP2, CCT8, VPS29, AP3B1, SOD2, RPS9, RPS23, ANXA8L1, TPI1, S100A2, RPL28, EZR, EIF4A1, SLC2A1, SRSF1, RPS3, PARP4, RCN1, GBE1, EIF3M, PRKDC, CLTC, RPS5, MAT1A, H1-5, DNAJA2, KRT8, CCT4, CCT3, SND1, HNRNPC, RHOG, HSPE1, H1-4, RPS3A, RPL15, MACROH2A1, IL1RAP, COPG1, PSMD1, PARP9, RPL7A, RPS25, HNRNPR, NPM1, S100A11, NAA15, MARS1, CDCP1, ACOT7, RPLP1, FLNB, RAC2, RALB, WDR77, RTCB, TPP2, PABPC1, PRPF19, ATIC, GYS1, MDK, TKT, ITGAV, COPA, HNRNPK, HNRNPM, EIF3B, SYNCRIP, RPL6, HNRNPA1L3, EIF2S2, FKBP4, DIAPH1, SUB1, PSMC3, RUVBL1, EIF2S1, TARDBP, EIF3F, AHSG, EIF3CL, H2AZ2, AP1G1, RPS11, C1QBP, EIF3L, RPL26, ASAH1, SHMT2, RPL30, RPS2, CACNA2D1, RPS20, RPL3, CCT6A, CLIC4, RPL31, RPL32, CTTNBP2NL, RPL23A, HABP2, MCM3, HNRNPH1, CS, RPS4X, OR5AC2, ACTR3, CCT5, LRRC43, VPS28, VPS4A, EEF1B2, PSMD8, EIF3E, USP47, RPS6, RPS13, STAT1, RPL18, CCDC175, RPL12, KIF23, PLA2G7, ITGB4, PGM3, EPHA2, RACK1, EEF1D, ACADVL, HSPA9, RPS16, GLRX3

Column: 41467_2024_48200_MOESM4_ESM.xlsx-Fig_S6-Unnamed_1
Genes (199): GPR158, TNFAIP3, DDX3X, ACLY, AHCY, KRT6B, C4A, PYGB, TES, HEXB, SLC1A5, FDX1, ADSL, JCHAIN, PSMA1, GBP1, GPC1, FUCA2, KRT5, PSMA4, C5, PSAP, PLAU, MASP2, PSMB1, TNF, ITIH2, COL12A1, F5, XPO5, PLOD1, CLDN1, FUS, PRDX2, COPS4, LAMA5, RBP4, HEXA, CTSA, GNAI3, CTSV, COL6A1, NAP1L2, EXTL2, PRDX5, SERPINH1, KRT9, TNIP1, LRP1, SPARC, PRDX6, CBR1, GPX3, FBLN1, VPS37A, TLN1, TGFBI, NCKAP1, TNPO1, VARS1, PTX3, MYH10, FAT2, CCN1, F13A1, SDC4, AARS1, ME1, ALDH9A1, PRSS1, RANBP1, EML2, CAV1, AHNAK, ATP5F1B, TNC, HDLBP, MASP1, GNG5, HSPG2, KYNU, ELAVL1, MICU1, CALR, UXS1, ARF4, AKR1B1, HP, APOC3, KRT14, ALDH1A1, COPB1, GBA1, CLU, ACO1, PDGFD, ATP1B3, MACF1, NPLOC4, RPS27L, PSMB5, SUPT16H, KRT10, IGF2R, ACTR2, EXT2, FLNA, GMPPB, BLMH, GGH, PSMD4, RPS26, LOXL2, PPP1CB, S100A2, RPL35, ATP1A1, DPYSL2, EDIL3, CP, SERPINE1, PTPRF, RPL38, GALK1, MTPN, NSF, MAP2K1, SCPEP1, COPS5, F9, RAB1B, KRT1, F2, TUBB4A, HBB, PTGES2, CTSH, SLC7A5, EIF4G1, PHGDH, TUBA4A, THBS1, GALNT2, FSTL1, CAPN2, KRT2, NMT2, TAOK1, RNH1, ESD, PSMA6, HNRNPF, PLAT, PPP2R2A, COPS2, PLEC, IGFBP3, NANS, A2M, ACTB, VTN, F11, FXR1, CNDP2, HSPB1, IQGAP1, WASHC4, TUBB1, DHX9, MT2A, LAMB3, GFPT1, LYPLA2, TACSTD2, MAPRE2, NPEPPS, PSMA3, LUM, GPATCH3, MAP1LC3B2, EPCAM, TFRC, CD109, PA2G4, PRSS23, GNPDA1, CLSTN1, ITIH3, HMGCS1, UBR4, LAMC1, TAGLN2, PZP, FN1, PSMA5, APMAP, CPB2, PSMA7, BMP1

Column: 41467_2024_48200_MOESM4_ESM.xlsx-Fig_S6-Unnamed_2
Genes (261): EIF3H, PRPF19, TRMT2B, KIF23, RPS5, COL5A1, LMNA, F2, FKBP4, TFG, RPL28, DIRAS2, NAP1L1, IFITM3, ITGB4, SEPTIN2, RPL11, DIAPH1, MYL12A, GNAI2, PDCD6IP, ITIH3, MYO6, RPS12, EHD4, CHMP4B, ATP5MJ, JCHAIN, RPL21, ANXA7, CALR, COL6A1, RPLP1, AP1B1, PSMB4, LAMC2, LAMP1, CAD, RPL6, NAA15, RPS18, IST1, H3-3B, APOA1, ICAM1, CD9, ASAH1, DNAJA1, COPG1, EIF3F, RPSA, EXTL2, EXT2, GNG12, ACTR2, PSMD12, PTGFRN, PCDHGB5, FBLN1, ACOT7, XRCC5, HYOU1, ATP1B1, HNRNPD, ALB, MSN, RPL12, RPS14, EIF3K, CSTB, RPS3, ALG14, PSMD7, ARPC1B, MACROH2A1, IGSF8, SEPTIN7, SERPINA7, DARS1, CD47, GSR, UBR4, ITM2B, CACNA2D1, RPL31, ANXA11, RPS3A, ARPC2, RPL35A, RPL13, EIF5A, BSG, AKR1C8, SDCBP, H1-5, LRRC43, MFGE8, ACTR3, RPS13, HABP2, TSPAN4, PTPRF, MCM3, EFEMP1, RCN1, RPS23, COL12A1, PRSS1, MCM6, H1-4, RPL30, ATP6AP2, GNAI1, SPINT1, RAB11B, IDH1, HSPA4, ITIH4, EHD1, HLA-B, RPS11, PPP2R1A, SEPTIN10, TSPAN9, RPS25, MCM2, IMPDH2, RPL5, PGD, STAT1, VPS28, GLA, ELAVL1, CCL20, HIF1AN, RBP4, RPS8, TUBB4A, NACA, F3, S100A2, SARS1, EIF3E, PON1, HNRNPA1L3, ADK, PROS1, PAK2, ATR, RPL26, DIPK2A, EIF3M, RPS9, DCD, PPIE, APRT, RPL13A, EPHX2, GYS1, RAB7A, RPLP0, IGFBP3, COTL1, ITGAV, C1QBP, MT2A, RPL10A, RALA, RPS27A, EPHA2, PSMD8, EIF2S3, PSMB7, RAB2A, RPS6, TSPAN14, ACADVL, DNM2, RPL14, COL6A2, COPA, RPL7A, TIMP2, MFAP4, RAB10, VPS29, COL3A1, PSMD1, BANF1, RPL7, FLNB, ATIC, PSMC1, EIF3B, H2AZ2, RARS1, APOH, RPL23A, RHOG, TPP2, RPS7, RPL24, PAFAH1B1, SYNCRIP, GLRX3, SNX1, RPS19, FTH1, APOB, AP1G1, RPS20, SMS, KIF11, IL1RAP, EIF5B, TARDBP, FERMT3, PFN1, HTRA1, SOD2, GNB2, SLC16A1, MET, ST13, RAP2B, RAC2, PSAT1, PGM3, CDCP1, TTLL12, FRYL, CTNNB1, RPL4, GBA1, SLC2A1, SUPT5H, USP47, VPS4A, PSMB8, POSTN, RPL17, PLA2G7, HLA-C, EFHD2, AHSG, EDIL3, H2BC12, FAM3C, LAMP2, RTCB, DSTN, CD81, RPL18, SERPIND1, SERPINA10, PSMD14, HSPE1, IPO5, WDHD1, ITGB1, FARSA

Column: 41467_2024_48200_MOESM4_ESM.xlsx-Fig_S6-Unnamed_3
Genes (104): CA2, TPR, FAT2, KRT2, STON2, KRT9, COPS5, ITGA3, TOR1B, RPL35, IQGAP1, PRDX2, RNH1, PSMA4, HEXB, YARS1, GNPDA1, TIMP3, APEH, CDC42BPB, NDRG1, PSMB1, LUM, GCLM, FUS, GBP1, CXADR, HNRNPC, PSMA3, GMPPB, EIF3I, ELOC, GALNT2, PLAU, KRT10, MTAP, NAA25, PRPS1, GPR158, RAB6A, GBE1, DLG5, CHMP5, NCKAP1, TG, CSE1L, TMSB10, MARCKS, CYRIB, PRDX5, TRIM28, MICU1, CAPN2, HNRNPM, HSPA13, RAB1B, SERPINF2, LYPLA2, ALDH1A1, PRDX6, CIT, FDX1, BLMH, GOT1, CHORDC1, PPP2R2A, MYH10, PTGES2, GFPT1, KRT5, S100A2, NSF, NANS, HNRNPL, GPATCH3, COPB1, CNDP2, GARS1, PLEC, TALDO1, ACTR1A, TF, PCNA, KRT6B, AARS1, DHX9, ATRN, UXS1, HNRNPA2B1, ADSL, CS, ANXA1, KRT14, SLC5A1, SUPT16H, SKP1, RANBP1, PEPD, KRT1, FLNA, DERA, EIF2S1, HNRNPF, COPS2
